Paper: PMC1764410
Source: Rummagene, which extracts columns of genes from supplementary tables. Genes are given as human symbols even where the study used another organism, and not in the table's order.

Column: 1750-9378-1-7.nxml--Gene_symbol
Caption: The results of the cDNA arrays are shown in Tables 1 and **2**  Down-regulated genes in HMTV env+ cellsFLT3IGA7BITGB4CD59RHOCPHC2ODC1RAD51CHLA-DRB1JUNFANCGITGA3STAT2SHHVIL2CBX5RB1PPBPGARTSTAT5 A +B
Genes (18): ODC1, FANCG, JUN, RB1, ITGB4, EZR, PPBP, SHH, FLT3, CD59, ITGA3, PHC2, CBX5, RAD51C, GART, RHOC, STAT2, HLA-DRB1
